Paper: PMC12147036
Gene lists read by software from the paper's tables and supplementary files (Rummagene). Names were converted to human gene symbols, whatever the organism studied; row order is not kept.

Column: SC-016-D4SC08236B-s001.pdf-2-C1
Genes (10): BBS9 C12orf57 C2 C3 C4A C5 C6 C9 PLAC8 SUPT20H
